Paper: PMC11150407 (part 32 of 37)
Gene lists read by software from the paper's tables and supplementary files (Rummagene). Names were converted to human gene symbols, whatever the organism studied; row order is not kept.

Column: 41467_2024_48953_MOESM6_ESM.xlsx-Table_S3-5-Unnamed_197
Genes (49): ACTG2, ADORA2A, ARRB2, B3GALT2, BCS1L, CACNB3, CARMIL1, CBL, CDON, CHD8, CISH, CNR2, CRK, CUL3, EIF2AK2, FGF11, FGF2, GNA14, IGFBP6, IL13RA1, IL13RA2, KIF3A, MAP2K1, MAP2K4, MAPK8, MCM2, MED30, MTOR, NPFF, NUP43, OR4C11, OXER1, PLA2G1B, POLD4, POLR2I, POLRMT, PRPS2, PSMB2, PSMD14, SLC13A4, SLC38A4, SNRPB2, SPRED2, SSTR5, TESMIN, TIAM2, TRAF5, UGGT1, ZNF568

Column: 41467_2024_48953_MOESM6_ESM.xlsx-Table_S3-5-Unnamed_198
Genes (50): ALAS2, APLN, CACNB1, CBY3, CISH, CNR1, CRK, CUL2, DLG1, EBF1, EEF2, ERBIN, FLOT2, FYN, GH1, GNA15, GRK2, IFNA14, IFNA17, IFNA21, IRAG2, ITPR1, LEPR, MCM3, MGAT4A, MYLK2, NFKB1, NTS, NTSR1, OR2AT4, OR7A5, PGK1, POLE, POLR2I, PSD3, PTEN, PTPN11, RGS5, RPS6KA1, SLC13A5, SLC38A3, SMO, SPRED1, SRD5A1, TIAM1, TRADD, TRAF6, TRPC5, VDR, ZNF446

Column: 41467_2024_48953_MOESM6_ESM.xlsx-Table_S3-5-Unnamed_199
Genes (48): ADCYAP1, ARRB1, CACNB4, CALM2, CAV3, CBY1, CCL5, CDC45, CUL1, DMGDH, EDNRA, EIF3J, FOXH1, GH2, GNA11, GYG1, H2BC26, HACL1, HGF, HTR5A, IRAK4, ITGA9, ITGAM, ITGB2, KNG1, KRAS, MAP2K2, MAP3K13, MED27, NR4A1, NTSR2, OR10A5, PIK3CD, PIK3R5, PIM1, POLR2J, PSPN, PTPRZ2, RGS4, SEH1L, SLC13A1, SLC37A4, SLC38A5, TPP2, TRAF4, TRAF5, XCL1, ZNF567

Column: 41467_2024_48953_MOESM6_ESM.xlsx-Table_S3-5-Unnamed_200
Genes (51): ACTR3, ADORA2B, ALAS1, ARRB1, BAG1, CEP164, CREB1, EDNRB, ESR1, FBXO27, FLOT1, HJV, HMGCS2, HNRNPA3, HTR3D, INSL5, ITGA8, LMNB1, LY86, MAL, MAP2K3, MAP3K14, MAPK3, MAX, MED24, MGAT4B, MYLK2, MYLK3, NUP133, OPN1SW, OR6C4, PBXIP1, POLR2K, PPM1L, PRNP, PRPS1L1, PSD2, PTGDR, PTPRZ1, RICTOR, RIMS3, SGO2, SLC14A1, SPN, SST, TIAM2, TNFRSF19, TRAF6, WNT6, XCL1, ZNF566

Column: 41467_2024_48953_MOESM6_ESM.xlsx-Table_S3-5-Unnamed_201
Genes (49): ADORA2A, ANGPT2, CACNA1A, CALM3, CAVIN1, CYP11A1, DAD1, DCN, DDOST, DLG3, EIF2B2, FGF19, FOXN3, FYB1, GNA12, GSN, HMGCS1, HTR3E, IFNLR1, ITGA7, ITGB1, ITGB2, KLC4, KLHL13, LPAR6, LRRC41, MAPK1, MCM10, MDM2, MED13L, MMP3, NUCLEOLIN, OAS1, OR10A4, PIK3C2G, PIK3R3, POLD1, POLR2K, POLR2L, PRPS1, PSD4, RIGI, RPS6KA1, RPS6KB2, SLC14A2, TRPC3, WNT11, XCR1, ZNF445

Column: 41467_2024_48953_MOESM6_ESM.xlsx-Table_S3-5-Unnamed_202
Genes (45): ANGPT1, BCHE, BCL2L1, CCL5, CRK, DVL1, EIF2B1, EIF3K, EIF4EBP1, GLB1, GNA11, GNA13, GNB1, HMGB1, HSPA8, HTR3B, IFNA16, IL3, KLC3, LEPR, LTB4R, MAPK14, MED23, MYLK3, NPEPPS, OR10A3, OR2AT4, OR4C16, ORC6, OSBPL1A, PIAS1, PIK3C2B, POLR2L, PPBP, PPP2R1B, RGS2, SDCBP, SLC4A10, SRC, TGFBR1, TRAF6, TXNRD1, UGT2B28, VPS36, ZNF324

Column: 41467_2024_48953_MOESM6_ESM.xlsx-Table_S3-5-Unnamed_203
Genes (46): APOA2, BLK, CACNA1C, CSK, DLG4, DVL2, EFNA2, ETFA, FGFR1, FLT1, GH1, HMGB2, HMGCS1, HNRNPA0, HTR3C, IL1RAPL1, ITGA2, ITGA6, ITGB1, KRAS, MAP2K1, MAP2K6, MAPK11, MAPK3, MED26, MGAT4C, NFKB1, NMBR, NPY4R, NUP133, OR5A2, OR6C3, PFKM, PGF, PIK3C2A, PMAIP1, POLD2, PSAP, RAB4A, RAD21, RPS6KA3, SLC25A20, SUPT16H, TNFRSF1A, UBC, ZIK1

Column: 41467_2024_48953_MOESM6_ESM.xlsx-Table_S3-5-Unnamed_204
Genes (46): APOA5, AVPR1A, BIRC5, BMP7, CACNA1B, CACNB2, CCL4, CCNA2, CD274, DACT3, DHPS, EIF3H, ETFB, FYN, G6PC2, GALE, GCSAM, GLP1R, GNB3, HNRNPA1, HTR3A, IFNA17, IL2, ITGB6, MAP2K6, MAPK1, MAPK12, MED25, NFKB2, OR10A2, OR1E1, OR5A1, OR5A2, ORC5, PIK3CG, PIK3R2, POLD3, RAB4A, RPS6KA2, RPS8, TBXA2R, TCF7, UBA52, UBB, ZKSCAN1, ZNF202

Column: 41467_2024_48953_MOESM6_ESM.xlsx-Table_S3-5-Unnamed_205
Genes (42): ACTR2, AVPR1B, BIRC5, CACNA1E, CALM1, CAPZB, CASP8, CSK, CUL7, DDOST, DHCR24, DVL3, EFNA1, EIF3I, FBXO5, GABRG3, GFPT1, GM2A, GNB2, HTR2C, IL5, ITGAX, ITGB5, LAMA3, LEP, MAP2K7, MAPK3, MED20, NUP50, OR10A5, OR8G5, ORC2, PCYOX1, RPIA, RPS9, TGFBR2, TRIB3, TRIM63, TXNRD1, UROC1, VCAN, ZNF565

Column: 41467_2024_48953_MOESM6_ESM.xlsx-Table_S3-5-Unnamed_206
Genes (44): ACVR2B, ANGPT1, APOA4, ASNS, BMP4, BUB3, CACNA1D, CACNB3, CASP9, CAV1, CCL3, CDIPT, COL9A2, EIF3F, FGF10, FYN, G6PC3, GNB5, HSPA5, HTR2A, IRF1, ITGB3BP, LAMA2, LY86, MAP3K14, MAPK1, MAPK7, MC1R, MCOLN1, MYD88, NCF2, NCKAP1, OR10A4, OR5AK2, ORC1, P2RY1, PFKL, RAMP3, RPS6, SELP, SRM, WNT1, ZNF419, ZNF564

Column: 41467_2024_48953_MOESM6_ESM.xlsx-Table_S3-5-Unnamed_207
Genes (41): BDNF, BIRC2, CAMK2G, CASP6, CCKBR, COL9A1, CUL5, DLG1, DNAJC3, FGF1, FGF14, FLT4, FXN, FYN, GABRG2, GNB4, H1-0, HSPA8, HTR2B, IL3, ITGB4, MAPK7, NUP35, NUP50, OR10A7, OR4C15, OR9I1, ORC4, PHKG2, PRKG2, PTPN11, SLCO1C1, SMURF2, SPDL1, SRC, TIRAP, TNFRSF21, WNT2, ZBTB17, ZNF418, ZNF443

Column: 41467_2024_48953_MOESM6_ESM.xlsx-Table_S3-5-Unnamed_208
Genes (42): ADRA1D, ARL4C, BCAR1, BIRC2, BIRC3, BUB1, CACNB4, CDH11, CDK8, COL9A3, DTX3L, EIF3G, FASLG, G6PC2, GH1, GH2, GLRB, HDAC3, IFNAR1, IRAK2, ITGA2, ITGA3, ITGB3, ITGB5, ITGB7, KCNA10, MAPK6, NCF4, NUP54, OR5A1, ORC3, PHKG1, PRKG1, PTGFR, PTH2, PTPN13, SLC25A11, STX8, TRAF3, WNT3, ZNF200, ZNF417

Column: 41467_2024_48953_MOESM6_ESM.xlsx-Table_S3-5-Unnamed_209
Genes (37): ALB, BIRC3, BMP2, BMX, CEP290, CFLAR, CREB1, CRHR1, CUL3, FGF13, FGF2, HDAC1, IL7, IRAK3, LAMA5, LCN2, MDM2, OPRL1, OR10A6, OR6C2, PFN2, PGLS, PIK3CB, PIK3CD, PIN1, RPS7, SLC25A10, SLC25A13, SMURF1, TNFRSF1A, TNFRSF1B, TRAF2, TRIM21, VWF, WNT4, ZNF416, ZNF563

Column: 41467_2024_48953_MOESM6_ESM.xlsx-Table_S3-5-Unnamed_210
Genes (40): ACVR2A, ADRA1B, CABLES1, CACNA1G, CACNB1, CALM1, CASP7, CUL2, CYB5A, DACT1, EFNA4, EIF4B, FGFR3, FURIN, GTF2F1, IFNA10, IL6, ISG15, ITGB4, NCK1, NPFFR1, OXER1, PCCB, PGM2, PGR, PIK3C2G, PJA1, PPP2R5C, RASA1, REC8, RSL24D1, SLC24A3, SLC25A13, SLC26A9, TGFBR2, TLN1, UBA52, UPP1, ZNF442, ZNF658

Column: 41467_2024_48953_MOESM6_ESM.xlsx-Table_S3-5-Unnamed_211
Genes (40): ACTN1, ADRA1A, B4GALT7, BCL6, BIRC3, CABLES2, CASP4, CEP135, CUL1, DACT2, EFNA3, EIF3D, FBN2, GRIA2, GTF2F2, HDAC2, HTR2C, IL2, LAMA4, MAP3K12, MDM2, MFAP5, NPFFR2, OR6C1, OR7D4, PFN1, PGM1, PIK3C2B, PIK3CA, PIK3CB, POLH, PPP2R5B, RASGRP3, SLC24A2, SLC26A4, TAPBP, TNIP2, VCAN, ZNF415, ZNF562

Column: 41467_2024_48953_MOESM6_ESM.xlsx-Table_S3-5-Unnamed_212
Genes (41): ATP6V1E1, BMP2, CCNC, CDC42, CDK6, CEP131, CSF1R, DLG3, DPPA4, DYRK3, FBXO27, FGF12, GHR, GRIA3, HRH2, HTR2A, IL5, IRAK1, ITGAM, ITGB3, LCT, MAPK14, MAPK4, MT3, NFKB1, OAS2, OR7D2, OSBPL1A, OXTR, PCCA, PIK3CA, PJA2, PTEN, RASGRP2, RPSA, SLC25A6, SLC26A7, SLC47A1, TBP, ZNF441, ZNF655

Column: 41467_2024_48953_MOESM6_ESM.xlsx-Table_S3-5-Unnamed_213
Genes (39): ADORA2B, ALB, BLK, BLMH, CASP2, COL6A1, CPLX1, FGF3, FGFR2, HAUS2, HTR2B, IFNE, IL6, INS, IRS1, LCK, LHB, MAPK11, MAX, MOGS, NFKB2, NTN1, OR8G1, P2RY6, P2RY8, PDE3B, PIK3CB, PLA2G4A, PTEN, RASA2, RPS6KA5, SLC24A5, SLC25A12, SLC26A6, SNRNP200, TCF7L2, TGFBR2, YIF1A, ZNF320

Column: 41467_2024_48953_MOESM6_ESM.xlsx-Table_S3-5-Unnamed_214
Genes (41): ACTA2, APH1B, APOA1, ARHGDIA, B4GALT5, BCL2, CACNA1F, CD274, CLCN5, DDOST, DLG4, EIF3E, H1-4, HRH1, HRH2, IL4, IRF4, LPAR2, LPL, MDM2, MED13L, MNAT1, MT1B, NPC2, NPEPPS, NTN3, OR9I1, P2RX1, PHB1, PIK3C2A, PPBP, PSMD11, RAB3A, RANGAP1, RBMS1, RBX1, SEH1L, SLC47A2, TCF7L1, THBS1, ZNF440

Column: 41467_2024_48953_MOESM6_ESM.xlsx-Table_S3-5-Unnamed_215
Genes (40): ACTA1, APH1A, CALML6, CASP3, CSNK1A1L, CUL1, CYP39A1, DBF4, EIF3B, FGF11, GAPDH, GDNF, GRIA1, IAPP, IRF5, ITGAL, LPAR3, MAPK8, MCM4, MYD88, MYL12B, NCF2, NELFA, NINJ1, NR4A1, OGN, OR51I2, P2RY6, PDE3A, PIK3C3, PIK3CD, PLAU, PSMD10, SFPQ, SLC24A4, SLC3A1, TBXA2R, TNFRSF21, VPS45, ZNF561

Column: 41467_2024_48953_MOESM6_ESM.xlsx-Table_S3-5-Unnamed_216
Genes (39): ANAPC4, APOA1, ARL4C, CACNA1A, CALML3, CASP1, COL6A3, CREB1, CRK, CSF1R, DAAM2, EIF4EBP1, FGF4, GH2, GSTZ1, HRH1, ISG20L2, LAMA1, LPAR4, MCM5, NCF1, NCF4, NOP56, NPBWR1, NTN4, NUP37, OR51I1, PIK3C3, PIK3CA, PIK3CG, PLAT, PSMD13, RBMS1, RPS6KA1, SLC24A1, SLC25A1, SLC3A2, ULK4, ZNF560

Column: 41467_2024_48953_MOESM6_ESM.xlsx-Table_S3-5-Unnamed_217
Genes (41): ADCYAP1R1, ALPL, ANAPC5, BOK, CACNA1I, CALML5, CCNT2, CES1, CHAT, COL6A2, CPD, DAAM1, DAB2, EIF3C, ETS2, FASLG, FBXO27, GAL3ST1, GNA12, HRH3, IL7, ITGB2, MAVS, MC1R, MCM6, MT1H, NRBP1, NUP54, OR2W3, PFKP, PPP2R1B, PSMD12, RORB, SLC40A1, SOS2, TBL1X, TBXA2R, TCIRG1, THBS3, THEM4, WNT2B

Column: 41467_2024_48953_MOESM6_ESM.xlsx-Table_S3-5-Unnamed_218
Genes (38): ANAPC7, B4GALT6, BAG1, BMP2, BTLA, CACNA1B, CER1, CERK, CRHR2, CSNK1G1, DCAF1, EIF4A2, FBP1, FGF5, FGFR1, GNA13, H1-1, HK1, HRH4, IGFALS, ITGAM, ITGB1, MAX, MCM5, MCM7, MYH9, NPC2, OAS3, OR2W1, P2RY4, PPP1R1B, RORC, RPS6KA3, SAR1B, SKI, SLC5A11, ULK2, VTN

Column: 41467_2024_48953_MOESM6_ESM.xlsx-Table_S3-5-Unnamed_219
Genes (40): ATP7B, BAG2, C1GALT1C1, CACNA1E, CARM1, COL6A5, CPE, CSNK1G3, EIF4E, EIF4E2, H1-5, HK3, IL6, IRF2, ITGAL, KCNK3, LPAR1, MAPK3, NPBWR1, NRF1, OR52L1, OR8B8, PIK3R1, PIR, PRPS2, RASGRP4, RIN3, RNMT, RORA, RPS6KA2, SAR1B, SEC11A, SIAH1, SLC2A1, SRC, TBL1XR1, TGM2, THEM4, TRAF6, UBA52

Column: 41467_2024_48953_MOESM6_ESM.xlsx-Table_S3-5-Unnamed_220
Genes (40): ANAPC1, AP2M1, ATP7A, BCL2L1, BDKRB1, BSG, CACNA1H, CCNT1, CHI3L1, COL6A6, CSNK1G2, CUL2, DNAJC5, EGR2, EIF4A1, EPHA4, FBP2, GNG11, HCAR3, HK2, HRH3, IL3RA, IL9, ITGAX, KCNV1, MAPK3, MCL1, MED31, MTM1, NET1, NTRK2, NUP107, OR6B3, PSMD14, SERPINI1, SOS2, THBS2, TXNDC5, WDR1, ZNF439

Column: 41467_2024_48953_MOESM6_ESM.xlsx-Table_S3-5-Unnamed_221
Genes (40): ACO1, ANAPC2, ATP6V1E2, BCL3, CACNB1, CAMK2D, FGF1, FGF6, GNG10, GTF2B, H1-2, HDAC1, IFNA21, IL3RA, IRF3, ITGB8, KCNK1, KCNV2, MAPK1, MCM2, MT1E, NPBWR2, NTRK1, OR4D11, OR7D4, P2RY4, PIK3CG, PRPS1, S100A7A, SEC23A, SLC12A3, SLCO1B1, SOS1, ST8SIA2, TAB3, TNFRSF8, TRIM63, UBA7, ZKSCAN8, ZNF317

Column: 41467_2024_48953_MOESM6_ESM.xlsx-Table_S3-5-Unnamed_222
Genes (39): ALPL, AP2M1, BDKRB1, CACNA1C, COX8A, CPM, EIF4B, FASLG, FGF7, FOXO4, FURIN, GDF1, H1-3, HDAC1, HDAC2, HDAC5, IFNG, ITGA4, MAPK1, MAPK7, MED30, NFE2L1, NUP43, OR4D10, OR6B2, P2RY2, PIM2, PLTP, PPY, RIMS1, SLAMF1, SLC35A3, SLCO2B1, SNAP25, TAB2, THBS4, TREH, UBA6, ZNF559

Column: 41467_2024_48953_MOESM6_ESM.xlsx-Table_S3-5-Unnamed_223
Genes (40): ABCB1, ALG9, ARL4A, CACNA1D, CAMK2A, CCNB1, DSP, DTX3L, EEF2K, FFAR4, FGF2, GRIA4, GTF2E1, HCRTR1, HDAC6, IL2RG, IL9R, IRF8, ITGAV, ITGB3, MAPK9, MCM3, NPBWR2, OR2W1, OR2Z1, OR7D2, PSAP, RPE, RPL10A, SHC3, SLC12A4, SLCO1B3, ST8SIA4, TAB1, TMBIM6, TNFRSF9, TRIM63, UBA5, ZKSCAN7, ZNF558

Column: 41467_2024_48953_MOESM6_ESM.xlsx-Table_S3-5-Unnamed_224
Genes (40): AP2M1, ARRB2, BIRC2, CACNA1G, CAMK2B, CDC42, COX8C, CRKL, CSK, DCC, DLX2, ETS1, FFAR3, GANAB, GPER1, GRB2, GSK3B, GTF2E2, HDAC3, HLA-DRA, ITGA4, KDSR, MAPK8, NPPB, OR2A25, P2RY2, PIM1, PRELP, PTPN11, RASGRP1, SIAH2, SLC35A2, SLC37A4, SNAP23, SOS1, TRB, UBR4, XCL2, ZNF557, ZNF649

Column: 41467_2024_48953_MOESM6_ESM.xlsx-Table_S3-5-Unnamed_225
Genes (39): ACTB, ANK3, BIRC3, BMF, CACNA1F, CDK1, CSF2RA, CXCL8, CXXC4, EIF2AK2, FCGR2B, FFAR2, FGD1, FGF8, HCRTR2, HDAC4, IBSP, IFNK, ILK, ITGB7, KCNJ5, MAPK3, MAST4, MIPEP, NTRK1, OMD, OR6B1, OR7C2, P2RY1, PEX19, PGM3, PLG, PMVK, SGSH, SHC4, SLC36A2, UBR2, ZKSCAN4, ZNF436

Column: 41467_2024_48953_MOESM6_ESM.xlsx-Table_S3-5-Unnamed_226
Genes (39): ACAN, ADCYAP1, ALG8, BDKRB2, CACNA1I, CCR10, DAPK2, E2F2, FBXO4, FCGR2B, FGF3, FGF9, FOXO3, GSK3A, HMGB3, HNF1B, IRF9, ITGAX, KCNJ6, KHDRBS3, LTB4R, MAP2K6, MAPK6, MCM8, NELFE, OR51I2, OR9G4, PI3, PIK3CB, PIN1, PPP2R2B, PTPN21, RDH11, SLC12A5, SLC13A2, TNFRSF25, TTN, UBR1, ZFP28

Column: 41467_2024_48953_MOESM6_ESM.xlsx-Table_S3-5-Unnamed_227
Genes (39): ANK1, BMPR1A, CACNA1H, CACNA1S, CCR2, CDC37, CNTNAP1, DRD1, DUSP14, EGFR, FBXO44, FBXO6, HDAC1, HDAC9, HSPB1, IFNA10, IGF1R, IL13RA1, IRF6, ITGAM, ITGB8, KCNJ10, KDR, MAPK4, MOAP1, NNMT, OR52K2, OR7C1, PHKG2, PIK3CA, PIK3CB, SHC1, SLC12A6, SLC13A3, SLCO1B3, TGDS, UNC5B, ZKSCAN3, ZNF556

Column: 41467_2024_48953_MOESM6_ESM.xlsx-Table_S3-5-Unnamed_228
Genes (37): ALG5, ANK2, ATP6V1E1, BMPR1B, CCR1, DAPK1, DNAJB1, DNM1L, DRD2, E2F3, FGF4, HK2, HLA-DRA, HSP90B1, HSPB8, IFNA21, IRF7, ITGAL, KCNJ8, MAPK1, MAPK9, MBP, ME1, NAGLU, OR2V2, OR51I1, OR9G1, PIK3CA, RGS3, SEC11C, SHC1, SHC2, SLC36A1, SYCP3, UBE2Q2, ZKSCAN5, ZNF555

Column: 41467_2024_48953_MOESM6_ESM.xlsx-Table_S3-5-Unnamed_229
Genes (39): ABCC2, ACTR3, AGER, ALG6, ALOX15, CELF2, CHUK, DRD3, E2F4, EDA, EDN1, EIF4E3, FGF5, FOXO1, HLA-DRA, ITGAV, ITPR1, KCNJ11, LBR, LCP2, MAP2K6, MAPK8, NELFB, NPFFR1, OR12D3, OR2V1, OR52K1, PDLIM4, PHKG1, PIK3CG, SCN9A, SLC12A1, SLC13A4, SNAP23, SYCP2, UBE2Q1, UGGT2, VASP, ZNF433

Column: 41467_2024_48953_MOESM6_ESM.xlsx-Table_S3-5-Unnamed_230
Genes (38): ANGPT2, ARRB1, CACNA1S, CASP9, CD247, CXCL2, CXCL8, DRD3, DRD4, EIF4E2, EIF5A, ELOC, FGF6, FYN, GABBR2, GZMB, HDAC2, ITGB2, KCNJ12, LCP2, LY96, MAP2K7, NPFFR2, NRAS, OR10T2, PDLIM3, PIK3R5, PLA2G12A, PPP2R1B, PTK2, RNF25, SLC13A5, SLC35A1, TALDO1, THBD, UGGT1, ZKSCAN1, ZNF554

Column: 41467_2024_48953_MOESM6_ESM.xlsx-Table_S3-5-Unnamed_231
Genes (38): ABL2, ALG3, AMN, ARHGAP11B, ARRB1, BMPR2, CCN1, CHSY3, DAPK3, DNAJB5, DRD4, DRD5, EDN2, ELAVL2, ERAP1, FGF7, GRK5, HNF1A, HSP90AA1, ITGB7, KCNJ9, LAT, LPAR2, MCM9, MMP1, OR2A12, PIK3C3, PIK3R4, PLA2G2E, PPP2R1B, RPL7A, SLC12A2, SLC13A1, SOS1, STX7, YES1, ZNF432, ZNF641

Column: 41467_2024_48953_MOESM6_ESM.xlsx-Table_S3-5-Unnamed_232
Genes (38): ABCC8, ALG1, CA2, CAMK2G, CASP4, CD247, CHSY1, CPT1B, CSNK2B, CXCL9, DRD5, EDN3, EIF5B, ERAP2, FGF8, ITGA4, ITGB1, LPAR3, MAPK7, MOGS, OR4D11, PDE4B, PIK3R3, PLA2G2F, PLXNA3, PMVK, PRLHR, RFC2, SEH1L, SIN3A, SLC35B4, SLC4A8, SOS1, STAT5B, STX6, SYCP1, UNC5A, ZNF311

Column: 41467_2024_48953_MOESM6_ESM.xlsx-Table_S3-5-Unnamed_233
Genes (36): ABCC9, ACP5, ADGRB3, ALG2, ATP6V0D1, BDKRB2, CCL3L1, CCT6A, CDC34, CPT1A, CPT2, EXOG, FGF9, FLT1, FUS, GRB2, HSPA5, ITGAX, LHCGR, LPAR4, MAPK6, NMB, OR4D10, PGLS, PIK3R2, PLA2G2C, PLXNA2, PRLHR, RPS5, SHC1, SLC4A9, SYNE1, VBP1, XBP1, YWHAB, ZNF431

Column: 41467_2024_48953_MOESM6_ESM.xlsx-Table_S3-5-Unnamed_234
Genes (34): ANAPC4, APOBEC3G, ARHGAP11A, CCL3L3, CYP51A1, EXT1, GABBR1, GRID1, GUSB, H1-10, HK1, HMG20B, HSPA6, KCNJ14, LHCGR, MAPK4, NGF, NRTN, NUP35, OR2Z1, PGK1, RFC3, RPS2, SAR1B, SCN2B, SHC1, SLC46A1, SNAPC4, SP1, TPR, TTK, XCL1, XRN2, ZNF552

Column: 41467_2024_48953_MOESM6_ESM.xlsx-Table_S3-5-Unnamed_235
Genes (36): ABL1, ACP2, ADCYAP1R1, AQP9, CFLAR, CXCL2, DDX17, ETF1, EXT2, FFAR1, HDAC7, HK3, HSPA5, HSPA8, ITGAV, ITGB6, KPNB1, LRRTM2, LY96, MAPKAP1, MBOAT7, ME1, MMP2, NCAM1, NODAL, OR1D2, OR6A2, PGM2, PLXNA1, PPBP, PREB, PTGIR, SLC25A10, STX5, TRIM36, YAP1

Column: 41467_2024_48953_MOESM6_ESM.xlsx-Table_S3-5-Unnamed_236
Genes (37): ABL1, BTD, CASP2, CSK, CXCL1, EIF5A2, EZR, FBXO44, FEM1B, FSHB, FURIN, GGPS1, GRID2, GTF3C2, HK2, HMGCS1, HSP90AA1, ITPR2, KCNJ15, LHCGR, LPAR1, LTA, NUP37, OR7C2, PGM1, PLA2G2D, PTGIR, RAB27B, RPL13A, RPS3, SKIL, SLC35B2, SYNE2, TRIM37, UBA7, UBC, ZNF551

Column: 41467_2024_48953_MOESM6_ESM.xlsx-Table_S3-5-Unnamed_237
Genes (36): ACIN1, ANAPC5, ANK2, AQP7, BDNF, CASP3, CEP135, CXCL3, CYP51A1, FLT4, FYN, GCN1, GLP2R, GPBAR1, GTF3C3, HDAC8, KCNJ16, LAMB4, LDHAL6A, MBOAT2, MMP3, OR2F2, OR2Y1, OR9G4, PIK3R3, RAD23B, RAP1GAP, RHOT1, SCN2A, SLC24A3, SRGAP3, STS, STX4, UBB, UBR4, ZNF430

Column: 41467_2024_48953_MOESM6_ESM.xlsx-Table_S3-5-Unnamed_238
Genes (35): ACTB, ACTN4, ANAPC7, AQP8, ATP6V1B1, CCR2, CDC45, CRIPTO, CXCL6, DACT1, DAPK1, DHCR24, DNAJC5, EIF4B, FCGR3A, GNG13, IFI44, ITGB5, ITPR3, MBOAT1, MMP1, MT3, NSMCE1, OR2A14, OR2F1, PIK3R2, PLA2G2A, RHOT2, SLC24A2, SRGAP2, STX3, TPBG, UBA52, UTS2R, ZNF550

Column: 41467_2024_48953_MOESM6_ESM.xlsx-Table_S3-5-Unnamed_239
Genes (35): ACTN2, ADAR, AMN, AQP5, C1GALT1C1, CCNT2, CHUK, CXCL5, DHCR24, DYNC2LI1, FBXO5, FNDC3A, GNG12, GTF3C4, GZMA, HSPA8, ITGB4, KCNK1, LAMB3, LDHAL6B, MKNK1, OPRK1, OR2B8, OR7C1, PIK3CD, PITPNA, RNF144A, SELENBP1, SEMA7A, SLC25A17, SLC47A1, STUB1, STX2, TNFRSF1A, UBR2

Column: 41467_2024_48953_MOESM6_ESM.xlsx-Table_S3-5-Unnamed_240
Genes (34): AARS2, ACTN1, AQP6, ATP2B1, ATP6V1B2, CCNT1, CCR1, CDC42, CEP152, CYP4B1, DST, EIF4E, GHR, HCRTR1, HELZ2, HSPA2, ITGB3, KCNK2, KLC2, KPNA1, LONP2, MC3R, MKNK2, MMP2, OPRK1, OR9G1, PIK3CG, PIK3R1, RAD23A, SLC24A5, SRGAP1, TNFRSF1B, TRIM32, VAPA

Column: 41467_2024_48953_MOESM6_ESM.xlsx-Table_S3-5-Unnamed_241
Genes (35): ADD1, AQP3, ARRB2, ATP2B1, CETP, DNAJA1, EIF4E, GABBR2, GTF3C5, GZMB, HAX1, HCRTR1, HCRTR2, IGFBP2, IP6K2, IRAK2, ITGA3, KCNK3, MUCL1, NMS, NUP107, OAS1, OR52J3, PKM, PLXNA4, PPP2R1A, SCN1A, SPDL1, TAGLN2, TGFBR1, TNFRSF17, UBA52, UBE2D3, UBR1, VAPB

Column: 41467_2024_48953_MOESM6_ESM.xlsx-Table_S3-5-Unnamed_242
Genes (36): ANAPC1, AQP4, ARSA, CLEC2B, ECI1, FBXO44, GABBR1, GABRG1, GRB2, GTF3C1, GZMA, IGFBP1, ITGA2, ITGAM, KCNK4, KLF6, LRRC4C, MAP2K6, MAPK14, MAPK8, NMU, NUP43, OPN1MW2, PDE1C, PDPK1, PLPP1, PPP2R1A, RANGAP1, SCN1B, SLC47A2, SON, TNFRSF14, TNFRSF18, TNFRSF1A, UBE2D1, UPK1A

Column: 41467_2024_48953_MOESM6_ESM.xlsx-Table_S3-5-Unnamed_243
Genes (36): ACKR4, ALOX5AP, AMH, ANAPC2, ANPEP, APOC3, AQP1, ARSB, AXIN2, BAK1, CDC20, CDK7, CIITA, EVI2B, FSHR, GABRG3, GAP43, IFNA21, IRAK3, IRF1, ITGAL, KIF20A, KLC1, MAP2K2, MTOR, NCOA2, OR10R2, OR5F1, PEMT, PLPP1, SH3GL2, SLC24A4, SNAP25, TGFBR2, ZNF3, ZNF627

Column: 41467_2024_48953_MOESM6_ESM.xlsx-Table_S3-5-Unnamed_244
Genes (34): ACKR3, ADORA2B, ALG9, AP2M1, APOBEC3B, APOC1, AQP2, ARRB1, AXIN1, CCN2, DNAJC3, ENOX2, ERAP1, FSHB, GNRH2, IRAK1, KCNK6, MAP2K7, MYO1C, NCOA3, PLPP2, PPAT, PPP5C, RAP1GAP, SEC23A, SLC24A1, SMARCA5, TLN1, TNFRSF14, TSHR, TXNIP, VGF, WFS1, ZNF626

Column: 41467_2024_48953_MOESM6_ESM.xlsx-Table_S3-5-Unnamed_245
Genes (35): ALDH1A3, APOE, BLNK, CCL7, CLEC2B, DCX, ERAP2, GNRH1, HCRTR2, IGFBP6, IL15RA, IL6, IRAK4, ITGA1, ITPR1, KCNK7, LAMB2, LCP1, MC3R, MGRN1, OR10S1, OR11A1, PFKM, PFN1, PLPP3, RAB11FIP2, RAB13, RASA1, RHOA, RXRA, SLC4A1, SPON1, ST8SIA2, ZNF625, ZW10

Column: 41467_2024_48953_MOESM6_ESM.xlsx-Table_S3-5-Unnamed_246
Genes (34): ACKR2, ALG8, ALPL, APOC2, ATP6V1C1, CASP1, CCL5, CDC42, CDK5, DDIT3, DGCR8, EPOR, FCGR3A, FSHR, GABRG2, GIPR, H4C1, HSP90AA1, IGFBP5, ITGB5, KCNK9, LAMB1, MTCL1, NCOA1, OR2Y1, PFKL, PLPP3, PPP2R5D, RAB14, RASA2, SLC12A7, SLC4A2, TP53, ZFP37

Column: 41467_2024_48953_MOESM6_ESM.xlsx-Table_S3-5-Unnamed_247
Genes (35): ARHGEF4, ATP6V1E2, CALM1, CCL4, DDIT4, DECR1, DSG1, ECI1, EIF4E, HAND2, KLC4, KPNB1, LIMK1, LTBR, MAP2K1, MFAP1, MIS18A, MMP9, NCOA6, OPRD1, OR1C1, OR8D4, P2RX7, P4HB, RASA3, RASGRF1, RXRB, SEC61A2, SLC4A3, ST6GAL1, TBC1D4, TKFC, TRIB2, TYRO3, ZNF624

Column: 41467_2024_48953_MOESM6_ESM.xlsx-Table_S3-5-Unnamed_248
Genes (35): ACP3, AKAP1, ALDH1A2, ALG5, ANG, ATP6V1C2, CDC16, CDK4, CSNK1G2, DNM1, DSG2, EIF4H, FCGR1A, GNRH2, IGFBP4, IL2RA, IP6K2, ITGA5, ITGAX, KLC3, NF1, NPY2R, NUMA1, OR8D2, P2RX6, PPM1B, PTGDR2, RASGRF2, RHOG, RPS6KB2, SEC22B, SLC34A3, SLC5A11, TGFBR1, ZNF429

Column: 41467_2024_48953_MOESM6_ESM.xlsx-Table_S3-5-Unnamed_249
Genes (35): ADRB1, APOB, APP, ARHGEF2, B4GALT6, BCL3, BECN1, CCL3, CCP110, CDC34, CHI3L2, CIITA, CRK, DNM2, DYNC2LI1, EIF4E, HECTD3, IGFBP3, IL2RB, LTB, MLNR, MSN, NCALD, OR8D1, P2RX5, PRF1, RPS6KB1, SLC4A4, SLC6A19, SMARCD3, SOS2, ST8SIA3, TGFBR2, VAV2, ZNF549

Column: 41467_2024_48953_MOESM6_ESM.xlsx-Table_S3-5-Unnamed_250
Genes (35): ADRB2, ALG6, ARHGEF3, CCL2, CDK2, CHUK, CRK, CX3CR1, DNA2, DNM3, DSG3, FSHB, H2BC5, HDAC3, HDAC5, IKZF3, IL2RA, KCNH3, LIMK2, LTB, OR2B8, P2RX4, PFKP, RGMA, S100P, SEC61A1, SLC35C1, SLC4A5, SOS1, STXBP3, TPP1, TRPC1, WNT16, ZNF548, ZNF621

Column: 41467_2024_48953_MOESM6_ESM.xlsx-Table_S3-5-Unnamed_251
Genes (34): ADRB3, ALAS1, ALG3, ARHGEF9, BCL2, COX6C, EDNRA, ICAM1, IL2RB, ITGA2, ITGB8, KCNH4, KIF20A, KRAS, LTA, MCM7, MET, MNAT1, NFKBIA, NFKBIB, OR4D2, P2RX3, PRCP, RHOB, SEMA3A, SHC1, SLC4A7, SLC6A18, SMARCD1, TNFRSF14, VHL, YWHAZ, ZIM2, ZNF620

Column: 41467_2024_48953_MOESM6_ESM.xlsx-Table_S3-5-Unnamed_252
Genes (35): ALG1, ARHGEF6, BLMH, BMP4, BST1, C1R, COL15A1, CX3CL1, EDNRB, EIF3A, ENAH, FBXO4, FHL2, GLRB, HEPH, IRF1, ITGAV, KCNH5, KPNB1, LRP8, MDM2, MET, MT2A, OR4D1, PRKG1, PTPN11, PTX3, RASGRF1, SLC11A1, TMBIM6, TP53, TRIB3, TXNIP, WDR1, ZNF547

Column: 41467_2024_48953_MOESM6_ESM.xlsx-Table_S3-5-Unnamed_253
Genes (34): ACKR3, ALDH6A1, ALG2, ANAPC4, BMP2, BSG, CHI3L1, CNR2, CUL7, DAAM1, FYN, GNRH1, ITGAV, ITGB5, KCNH6, LAMA3, LAMB1, MLN, NFKBIA, OR5F1, P2RX2, PPM1B, PTEN, RHOC, RNF25, RPL23A, SEC23A, SLC34A2, SRF, SSNA1, TNFRSF25, TRADD, ZBED2, ZNF426

Column: 41467_2024_48953_MOESM6_ESM.xlsx-Table_S3-5-Unnamed_254
Genes (34): BRS3, CCNH, CEBPD, CEBPG, CHUK, CNR1, DEFB4A, FAM53B, FBXO6, FLT1, IL6, IRF2, ITGB5, ITGB7, KCNK10, KCNS3, LCK, NCF2, OR10Z1, OR3A3, P2RX1, PIK3CD, PTEN, RACGAP1, RASGRF2, RGMB, RPS27, SHC1, SLC11A2, SPTB, SSBP2, TBX5, TRIM36, ZNF546

Column: 41467_2024_48953_MOESM6_ESM.xlsx-Table_S3-5-Unnamed_255
Genes (33): AKAP9, ARHGEF7, CDC40, CDK6, CEBPB, COL15A1, COX7C, CX3CR1, CXCL8, DNM1, ERAP1, FLT3, GNGT2, HABP4, HSPB2, IL2RA, IRF3, KCNH7, LDB1, NCK1, NDUFB7, NELFA, NR5A2, OR52R1, PIK3CD, PPM1L, RPS26, SLC6A15, THRB, TNFSF10, TRIM21, TRIM37, ZNF304

Column: 41467_2024_48953_MOESM6_ESM.xlsx-Table_S3-5-Unnamed_256
Genes (31): ABCD3, ANAPC5, BCL2, C1S, CKS1B, CUL5, DNM2, DUSP16, ERAP2, FHL2, FLT4, GNGT1, HIBADH, IL2RB, KCNH8, KCNN4, NCK2, NSL1, OR3A2, OR4A15, PIK3C2G, PIK3CB, PPM1A, PTPRC, RASGRF1, RPS29, SLC34A1, THBS1, THRA, YES1, ZNF425

Column: 41467_2024_48953_MOESM6_ESM.xlsx-Table_S3-5-Unnamed_257
Genes (32): ANAPC7, ARTN, ATP6V1E1, CDK1, COX7B, CX3CR1, DNM3, GALNT17, GLO1, HSPB3, INS, LAMA3, MC2R, MTOR, NCF4, NPY2R, NR2C2, NUP35, OR14A2, OR4C6, PDPK1, PIK3C2B, PIK3CA, PIK3CD, PLA2G4A, PRPS1, PSMB11, RND3, RXRG, SLC6A14, STAT5A, ZNF619

Column: 41467_2024_48953_MOESM6_ESM.xlsx-Table_S3-5-Unnamed_258
Genes (32): ACVR1B, ACY1, ADD3, ATP2A2, CDC42, CDK4, CRK, CTSB, CXCL2, EIF3J, FGF1, HSD17B12, HSPB1, IRF7, KCNK13, MLNR, NPFF, OR3A1, OR4C5, PENK, PIK3C2A, PPBP, PSMB10, PTEN, PTPRA, RASA1, RPS28, SLC6A13, STUB1, TRADD, WIZ, ZNF302

Column: 41467_2024_48953_MOESM6_ESM.xlsx-Table_S3-5-Unnamed_259
Genes (32): ADAMTS3, BLTP2, CBL, CCKAR, CCR2, CD226, CD24, CDC23, CDK2, CXCL1, DUSP14, EIF3K, EREG, FES, FGF2, GIPR, IGF1, ITGAM, KCNK16, KRAS, LCK, MYO5B, OR3A3, PIK3C2A, PIK3C3, PLG, PPCS, RPL27A, SHMT1, TNFSF13B, YBX3, ZNF544

Column: 41467_2024_48953_MOESM6_ESM.xlsx-Table_S3-5-Unnamed_260
Genes (31): APLN, ATP5F1D, BCL2, CCL8, CCR1, CDC34, CDK5, CLCN4, CYP3A4, DEFB4A, FGF3, FZR1, GNRHR, KCNK17, KHK, MSMO1, NR3C1, OR4A16, PIK3CG, POLR2C, PTGDR2, PTK2, RPS21, SLC6A12, SPTBN4, SQOR, STK3, TRIM32, UBA52, ZNF543, ZNF616

Column: 41467_2024_48953_MOESM6_ESM.xlsx-Table_S3-5-Unnamed_261
Genes (32): ANAPC4, ARHGEF1, CCL7, CCR9, CHEK1, CROT, CXCL3, CYCS, EIF3H, FBXL3, GRM2, IPO5, ITGA9, ITGAM, KCNK18, MAPK13, NUP37, OR4C3, PIK3AP1, PIK3CG, PPP2R1B, RPS6KA5, SIN3B, SLC6A11, SPN, SPTBN5, STK4, TLK1, UBA7, WARS1, ZFPM1, ZIM3

Column: 41467_2024_48953_MOESM6_ESM.xlsx-Table_S3-5-Unnamed_262
Genes (31): ACAN, ANAPC1, ATP4B, CCL5, CCR8, CDC26, CXCL6, CYTH3, DUSP10, EIF4A3, FGF4, GABRG3, GM2A, GRM1, HNF4G, HTR5A, IL10, ITGA6, KALRN, MYH9, NEU3, OR3A2, PIK3R1, PSTPIP1, RPS20, TNFAIP3, TRIM36, TSPAN13, UPP1, ZNF300, ZNF615

Column: 41467_2024_48953_MOESM6_ESM.xlsx-Table_S3-5-Unnamed_263
Genes (31): ANAPC2, ATP4A, CAMK2D, CAMK2G, CASP8, CCL4, CCR7, CDK1, CNOT9, CSNK1D, EDNRA, FGF5, GABRG2, GRB2, GRM4, IL16, MAPK14, MLN, OR14A2, PCSK6, PIK3R4, PLN, RPS23, RPS6KA4, SIN3A, SOS2, STK4, TGIF2, THTPA, TNFRSF18, TRIM37

Column: 41467_2024_48953_MOESM6_ESM.xlsx-Table_S3-5-Unnamed_264
Genes (31): ADAMTS6, ANAPC5, CASP9, CCL3, CCN1, CCR6, CDC27, CDC45, EIF3I, EIF4A2, FBXL5, FGF6, GRM3, GUCY2D, HCN1, IL13, ITGB2, LY96, MAPK11, MAPK6, MAPK9, MIP, NEU4, PGK1, PPP3CA, SCN4A, SLC25A20, SMAD3, SOS1, STIP1, ZFPM2

Column: 41467_2024_48953_MOESM6_ESM.xlsx-Table_S3-5-Unnamed_265
Genes (30): ANAPC7, ATP6V1B1, CASP6, CCL2, CCR5, CXCL5, CXCL8, E2F1, EDNRA, ESRRB, FGF7, GAB2, GNGT2, GRB7, HCN3, HMGB1, HNF4A, ITGB1, MAPK12, MCL1, NUP107, OR3A1, PCDH7, PGS1, PPP1R13L, RPS25, RPS6KA6, SOS2, UGT1A9, ZNF614

Column: 41467_2024_48953_MOESM6_ESM.xlsx-Table_S3-5-Unnamed_266
Genes (30): AANAT, ATP6V1B2, BCO1, CCL1, CCL2, CCL8, CCR4, CHEK2, DOCK1, EIF3F, EIF4A1, EVL, FGF8, GNGT1, GRM6, GSK3B, HCN2, HK2, KLHL2, LPAR6, MAPK8, MBIP, MKNK1, NLRC4, OR8K5, RCOR1, RPS24, RRAS, SRC, ZNF420

Column: 41467_2024_48953_MOESM6_ESM.xlsx-Table_S3-5-Unnamed_267
Genes (29): ACSL3, ADAMTS1, C1R, CAMK2A, CAMK2D, CASP7, CCR3, CD36, CFTR, COL9A2, CR2, E2F2, EDNRB, FGF9, GSPT2, NEU1, NLRC5, NUMB, OR8K3, PIK3R5, PPP3CB, RPS6KA1, SLCO1B1, SPARC, STUB1, TGIF1, UPP1, VEGFA, ZNF613

Column: 41467_2024_48953_MOESM6_ESM.xlsx-Table_S3-5-Unnamed_268
Genes (28): ACSL1, CAMK2A, CAMK2B, CASP8, CD226, COL9A1, CYTH1, E2F3, EIF3G, FEM1B, GCGR, GM2A, GRM5, IL1B, LAMC1, MC2R, MKNK2, NEU2, OR8K1, PCK1, PDE1B, PHKG2, RPS16, SEC23A, SLC22A5, SMAD2, SOS1, TPR

Column: 41467_2024_48953_MOESM6_ESM.xlsx-Table_S3-5-Unnamed_269
Genes (28): ACSL6, CALB2, CAMK2B, CASP2, CASP8, CCL7, CKS1B, COL9A3, E2F4, EIF3D, ESRRA, GAL, GNGT1, GRM8, GZMB, MGRN1, NCR3, NFAT5, PDE1A, PHGDH, PHKG1, PIK3CD, PPP3CC, RPS15, SLC22A4, SPTBN1, THEM4, TRIM32

Column: 41467_2024_48953_MOESM6_ESM.xlsx-Table_S3-5-Unnamed_270
Genes (28): ACSL5, CACNG8, CASP3, CASP4, CNR2, E2F5, ERAP1, FYN, GSK3B, HSP90AB1, JMJD1C, LAMC3, MC5R, NELFE, OR2AT4, OR4C46, PCK2, PENK, PSTPIP1, PTPRC, RPS18, RPS6KA3, SLC22A7, SPTBN2, UBA52, USP18, ZNF540, ZNF611

Column: 41467_2024_48953_MOESM6_ESM.xlsx-Table_S3-5-Unnamed_271
Genes (28): ACSL4, C1S, CALM1, CASP1, CASP9, CBL, CNNM3, CNTNAP1, E2F6, GHRH, GNRHR, GRM7, INPP5D, NELFB, NEUROD1, NFKBIL1, OR4C45, PCK1, PIK3AP1, PIK3R3, RPS17, RPS6KA2, RPS6KA6, SLC22A6, SLCO1B3, SMAD4, THEMIS2, TRIM33

Column: 41467_2024_48953_MOESM6_ESM.xlsx-Table_S3-5-Unnamed_272
Genes (27): ANAPC1, AP2M1, ATP6V1G1, BDP1, BTRC, CA6, CAP2, CCNC, CCR9, CDC42, CNR1, CTNNAL1, F2RL1, GNG11, ID3, IRAK2, ITGB5, LAMC2, MAPK3, MED13L, OASL, OR5AN1, RALGDS, RPS19, RPS6KA1, SLC35D2, YWHAB

Column: 41467_2024_48953_MOESM6_ESM.xlsx-Table_S3-5-Unnamed_273
Genes (27): ADIPOQ, ALDH2, ANAPC2, ARSK, ATP6V1G2, CCNG2, CCR8, CRKL, EIF3E, EIF4E, F2RL2, FCGR1A, GADD45B, H3C1, IRAK3, KL, MAPK1, NCAM1, NCK1, PGK1, PIK3R2, PISD, PPM1A, PTEN, SLC22A1, TSHB, ZNF99

Column: 41467_2024_48953_MOESM6_ESM.xlsx-Table_S3-5-Unnamed_274
Genes (27): ARSI, ATP6V1G3, AVP, BSG, CAP1, CASP4, CCR7, CYP39A1, FGB, GADD45A, GNG10, HSP90AA1, ID2, ITGB2, LAMC1, LCK, MAPK7, NCK2, NTRK2, OR4B1, PIK3CD, PLD1, RPS6KA3, SLC35D1, SUMO1, ZFP69B, ZNF610

Column: 41467_2024_48953_MOESM6_ESM.xlsx-Table_S3-5-Unnamed_275
Genes (27): AGAP2, AP2B1, ARSJ, ATP2B4, CCR6, E2F1, EIF3B, ESRRG, GAD2, GADD45G, GFPT1, GHRL, IRAK1, ITGAL, ITGB1, LRP2, MAPK3, MAPK6, OR8J3, PCDH1, PDE2A, PLA2G12A, RP2, RPS6KA2, SLC22A3, STK4, TECR

Column: 41467_2024_48953_MOESM6_ESM.xlsx-Table_S3-5-Unnamed_276
Genes (27): ARSG, CCR5, CD27, CSNK1E, DIS3, EIF3C, ESR1, FYB1, GAD1, GFRA2, IL1R1, KDR, KIFAP3, LBP, MAPK1, NCK1, OR6F1, PCOLCE, PEX11A, PLA2G12B, SAA1, SLC22A2, SRC, TREM2, TRIM25, VAPA, WNT6

Column: 41467_2024_48953_MOESM6_ESM.xlsx-Table_S3-5-Unnamed_277
Genes (27): A2M, ACSL3, CACNG2, CASP2, CASP8, CCR4, CERK, E2F3, EIF2AK2, ERBB2, GAA, GFRA1, IL2RA, MALT1, NCK2, NTRK1, OR8J1, PLAUR, PTK2B, RAMP1, RPS10, SEC23A, SLC6A20, SMAD7, TAX1BP3, TUBG2, U2AF2

Column: 41467_2024_48953_MOESM6_ESM.xlsx-Table_S3-5-Unnamed_278
Genes (26): APOB, ARSH, ASNS, CACNG3, CASP1, CCNC, CHUK, CYP8B1, DAD1, E2F4, FCGR1A, GFRA4, GNG11, HTR3A, IL18R1, KRT4, MAPK1, MAPK4, MED27, MGRN1, OR51M1, RAMP2, TRPC1, TUBG1, U2AF1, WNT11

Column: 41467_2024_48953_MOESM6_ESM.xlsx-Table_S3-5-Unnamed_279
Genes (25): APRT, ARHGEF7, BMAL1, CASP9, CCR3, E2F5, ESR2, F2RL3, FYN, GNG10, ITGB5, KCNJ1, NGF, OR10X1, PSG1, RAB14, RANBP9, RHOA, RPL13A, RPS27, SCN3A, SEC31A, SELENBP1, SUMO1, ZNF607

Column: 41467_2024_48953_MOESM6_ESM.xlsx-Table_S3-5-Unnamed_280
Genes (24): ATP6V1E2, CAMK2G, CDC42, CR1, DHX58, DNAJA3, DVL1, FTH1, GCGR, KCNQ2, NDUFAB1, NPB, NR4A3, PPA1, PTEN, PTPN11, RPS12, SCN3B, SOD2, STAG1, STS, TNFRSF11A, VEGFC, ZNF606

Column: 41467_2024_48953_MOESM6_ESM.xlsx-Table_S3-5-Unnamed_281
Genes (25): ARSL, ATP6V0A4, CACNG4, CER1, CHUK, DCC, EIF2AK3, ERBB2, KCNQ3, MED24, OR4A5, OR51M1, P2RX7, PIK3CD, PNPLA3, PPM1A, PSG4, PTH, PTPRR, RHOG, SLC25A5, STAG2, TBL1X, TRIM25, ZNF605

Column: 41467_2024_48953_MOESM6_ESM.xlsx-Table_S3-5-Unnamed_282
Genes (25): AHCY, ATP6V1C1, CDK5R1, CTSZ, DVL2, FBXO4, GAL, GAPDH, GNG13, IGL, ITGAL, KCNJ2, NR4A2, OMG, OR5C1, PPM1B, PTGER1, PTHLH, RPS11, SELENOP, STAG3, TRIM28, UNC5B, WIPI1, WWTR1

Column: 41467_2024_48953_MOESM6_ESM.xlsx-Table_S3-5-Unnamed_283
Genes (24): APLN, APOA4, ARSA, ARSF, ATP6V0A1, BLZF1, BTC, CLDN4, COX5A, DVL3, FYB1, GNG12, GORASP1, ITGAV, KCNJ3, MC5R, MED23, NEUROG3, OR7G3, PLA2G10, PTGER2, TNFRSF11B, UNC5C, ZNF600
